Paper: PMC11251391
Source: Rummagene, which extracts columns of genes from supplementary tables. Genes are given as human symbols even where the study used another organism, and not in the table's order.

Column: 40246_2024_647_MOESM1_ESM.xlsx-Table_S2-Table_S2_1793_immune-related_genes
Genes (1375): PAK2 TEC FLT3LG TMSB4X RASGRP3 IL34 SECTM1 TNFSF4 TLR7 IGH IL31 GPER1 BACH2 IL9R PDIA2 OAS1 ADIPOR1 NR2F1 SEMG2 LCP2 PRDX2 IL36A FGFR4 TIE1 SBDS ESRRB ACTA1 IL12RB1 INSL4 MET NPFF LTBR TNF LILRB3 IL20RB PLAU S100B CTSG SPP1 CTLA4 ADM2 TAFA5 HTN1 TNFRSF10A C5AR2 PTGDR DEFB116 SORT1 SSTR1 CSF2RA HDGF LHCGR IL10RA TNFSF9 TSHR MC1R FCER1G PSMD10 FLT1 BRD8 CTSB DEFA1 JUN DEFB136 BMP8A CSF1 C5AR1 IL9 MMP12 CCL18 MUC4 PPP3R2 CETP NR2C2 MAPK1 CR2 SEMA3F GKN1 IL36R FAS HMGB1 RAC1 CTF1 MAP3K14 SOS2 DEFB123 TNFRSF25 DEFA3 FLT4 FGFR3 IGK AZGP1 CCL17 PTGER4 CBLC PIK3CG IL36RN GHR HLA-DQA1 KLRK1 HLA-DOB FGF6 DEFB121 DEFB131A GNRH1 DEFB106B NFKBIZ VIPR1 PTGFR IL22RA2 S1PR1 ISG20 APOBEC3H CRLF3 HLA-DQA2 OLR1 HSPA6 TNFRSF1A BCL10 NMBR OASL ENG CD247 IL10 CCL7 IL18RAP GHRL RAET1L PTH PRDX1 SDC3 APOBEC3G NPPB CALCB KNG1 NCR1 MAPK14 FGF12 CRLF1 TLR1 HSPA1L HTR1A DEFA4 IFNA2 IFNA10 CXCL14 LCN12 SRC CSF2RB IL1B LCNL1 NEO1 PRTN3 MAPT NR2F2 GNAI1 CRIPTO3 BTC BMPR2 PTPN11 SAA1 PSMC2 ADRB1 CCL4L2 FABP5 CMA1 TGFB2 IFNK BPIFB2 IL16 SPINK5 AVPR1A TPT1 IFNL1 TKFC RHOA GDF1 GREM2 NR1H4 KCNH2 TYROBP TUBB3 TXK ACTG1 AKT3 NRG1 BMP4 TMSB4Y PDIA3 IDO1 AP3B1 PCSK2 IFNAR2 KIR2DS3 CCL20 PF4 PPY TRPC4AP PPP3CA PSMD7 SERPIND1 NGFR FABP6 INSL3 CGA TNFSF15 RFXANK ADRB2 S100P SEMA3B OBP2A IFNL3 CREB1 TAFA4 LCK PGR TGFBR2 CD3E MCHR1 DEFB107B LHB GUCA2A ZAP70 MAVS TNFRSF21 RXFP3 ILK HSPA4 CXCR1 NTS LTA TGFB3 IL6ST HJV SSTR2 PGLYRP3 CXCR5 GH1 TRHR PRLHR UCN INHBE XCL1 FGF11 IL6 NR1D1 HSPA5 XCL2 HFE PSMD13 S100A12 TNFAIP3 PTN SERPINA3 IL18 CRHR2 MCHR2 FGF17 DCK IL12RB2 PF4V1 CXCL3 RBP7 IL4 TNFSF10 PRKCG GALR2 GRN PI3 DEFB132 MICB CHIT1 NOX1 GAL FAM3D PMCH PYY PSME2 GDF9 FGF19 KIR2DL4 SEMA6A FGFR1 SAA2 HDGFL3 ESRRA DEFB107A CSH2 PDGFRA HTR3B GCG JAG2 CALCRL ELAVL1 RNASE2 RNASE7 HLA-DMA NR1H3 APOM PDYN CALCR ELN TCF7L2 LACRT BMPR1A IL1A IL6R ECD PRKCQ ENDOU CDC42 ERAP2 A2M HCST SLC10A2 ECPAS SDC2 PAK5 BST2 S100A14 CXCL12 FCGR2B KIR2DL5A NOX3 KIR3DL1 PSMD8 OSM DEFB104A NRTN NR4A3 CCL3 CD1D DEFB103B JAK2 IL27 CD28 TNFSF12 ANGPTL7 NRP1 RBP5 FABP4 CNTF IKBKG TXLNA SEMA4B BRAF BTK DEFB115 TAPBPL NOD1 CST4 MAPK3 KIR2DL1 HTR3E BMP10 NTF3 TSHB SEMA4F CYSLTR2 NRG2 NOS2 CD74 TLR8 DEFB4A RARB ITGB2 IL5RA EGFR CSF2 HLA-DQB1 RORA IL17B IL11RA TNFRSF11B TAFA1 IL18R1 TLR2 NR1I3 TRH GZMB CD209 DHX58 RABEP2 S100A5 IFITM1 CCL22 LEFTY2 LMBR1 FGF16 PTK2 NR3C2 PGLYRP4 IL2RG MAP3K8 S100A13 JAG1 IL32 LOC102723407 NR3C1 RORC S100A3 PGLYRP2 IL17F AREG AKT1 AMH SH3BP2 IL27RA KDR IFNE PAK6 PDK1 BMP7 CRIM1 DEFB127 DEFB135 DEFB130A APOBEC3C RNASEL LPA TNFRSF17 PDGFB PAK1 EDN2 BPIFB4 OBP2B IL20 SCTR NR5A1 LCN8 SLURP1 CCL13 AZU1 LEPR RELA OPRK1 HTR3A VAV2 CCL4 NR4A1 TGFBR1 MIA CXCR4 CCL11 PAK3 ACKR2 LRSAM1 DEFB103A NAMPT CDNF IGF2 INHBB FGFRL1 CXCL9 CLDN4 FYN DDX17 PLXNA3 S100A1 PDGFRB TNFRSF14 PTPRC PLCG1 RXFP2 LTBP3 PGF INSL6 ANGPTL5 PML KLRC4 TAFA2 CSRP1 SHC1 IL17RA CLCF1 SEMA3A PRLH INSR CXCL8 CACYBP HLA-DPB1 HDAC1 ISG20L2 MC3R ACVR1C PTGER3 GRK2 UTS2B GDF7 FAM3C COLEC10 GALP PTK2B GIP NODAL CD8A RXFP1 PDGFRL NR0B2 ULBP1 CD1E IFNAR1 FGF22 LECT2 RBP4 B2M NMB S100A7A CCR9 ACKR1 CBL FGF1 F2RL1 NR0B1 S100A11 ARRB1 PPP3CC IFIH1 XCR1 FOS APOH IGL IL21R NEDD4 PLXNB3 FGF14 ANGPTL6 CCR6 FURIN NFYA MLNR SH2D1A TYK2 IFNA5 OXT MBL2 NOS1 VAV3 DEFB124 ITK IFNW1 IL21 PPP4C SYTL1 DEFA1B ULBP3 UNC93B1 TAC1 PTGER1 KLRC3 NR2E1 IL2 RSAD2 S100Z VEGFC TRIM27 BCL3 IL4R RETN HSPA8 PPP3R1 KIR2DL2 VIM PDGFA IL17C CDK4 TPM2 ORM2 FGF7 IL26 TNFRSF19 OPRD1 PIK3CA PRKCA TNFRSF1B CD3D HLA-B PNOC CCN1 DAXX FGF13 CARD11 PSME1 TNFRSF10B FGF9 CCL14 CCL15 CAMP S1PR2 BPIFC THRB NCK1 QRFP RABEP1 SOD1 NFYC LTBP1 AKT2 IGF2R NPR1 ARAF TNFRSF4 IFNA13 VEGFA DEFB104B PLXNB2 CMTM2 ANGPTL2 PGC FGF20 BMP8B GRP FGR HLA-DOA SCGB3A1 GDF11 FASLG CD70 BPIFB3 ULBP2 CCR10 PSMB8 IL2RB IFNA17 NFKB1 WFDC2 LGR5 SYK LOC102724971 SEMA7A IFNGR2 TNC IFNA16 AEN IL24 SLC22A17 PLTP CD72 NOX4 TAP1 PIK3R3 SEM1 IFNB1 KLRD1 CD1C GPHA2 SFTPA2 CD320 VAV1 IFNA6 GLP1R IRF1 PROK1 NR2E3 FLT3 DEFB128 HLA-A PLSCR1 GPR33 THBS1 LTB4R NFATC2 GDF10 STC1 MAP2K1 KLKB1 APLNR CXCL2 ESR1 NR2C1 CSF1R HCK CRP PDF KLRC2 RFXAP IL12B EPO FCN2 TNFRSF10D ACKR4 VDR RLN1 LIFR TAP2 CCL1 SEMA5A VIPR2 IL37 GFAP IFNA14 MICA IFI30 TFRC EGF CSHL1 SEMA3C S100A2 CBLB DKK1 DEFB1 IL13RA1 GRB2 BMP2 FCGRT PSMC3 CORT PIK3R5 IRF9 PTGDR2 HLA-C ADCYAP1R1 SHC2 PTGDS EIF2AK2 CSPG5 MYDGF ICOS WNT5A HBEGF APLN RARG CD22 IL11 POMC BPI TCHHL1 SHC4 BECN1 CCL5 AVPR2 DLL4 TBK1 PLXNA2 PAK4 SLC29A3 NFATC1 TLR3 SST CTSS LCN2 ANOS1 MSTN RNASE3 SOCS1 FABP3 NPY CGB2 SLIT1 HTN3 VCAM1 NR1I2 IFNG MTNR1B NFATC3 RORB RAC3 CIITA TNFRSF9 APOD PSPN CCR4 CALR CCL3L1 LEFTY1 FGF18 LTB4R2 FGF2 IFNA1 CCL4L1 RXRA RASGRP1 CCRL2 LCN10 KIR2DL3 DEFA5 JUND GH2 CX3CL1 IGF1R FGF4 EDN3 IL7 CANX SFTPA1 IL38 LEAP2 NOX5 DUOX2 CRH LIF CD14 C3 HRG RXRB IRF5 TAPBP GNRHR LEP AGER CTSL GAST CSF3R IREB2 PTGS2 IL5 GREM1 BID PIK3CD IL23R TRIM22 DEFB110 DEFB125 CD86 GHRH S100A9 FABP7 PCSK1 IL15RA NFKBIE IL25 FPR2 MARCO ANXA6 GHRHR SHC3 HLA-DMB CD1B AMHR2 PPARG PSMD2 CCL2 PSMD3 FCGR3B FGF5 S100A16 LIMS1 PROK2 NRG4 CMTM7 SCG2 GRAP2 LCN1 CD8B APOBEC3F NR1H2 ADIPOR2 SOS1 GDF5 PRKCB ICAM2 PLXNA4 FGFR2 PRF1 CCL27 CMTM4 S100A10 PRLR MR1 S100A6 NFKBIB IL17RE VIP PDGFC FAM3B CXCL17 ZC3HAV1 LGR6 AHNAK S100G SDC1 KL IL17D SEMA4A IFNGR1 EPOR MDK CMTM3 NRP2 IL17RD PENK ACVRL1 MPO HLA-DRB4 TNFRSF12A SEMA6B FGF3 BPHL IL31RA ADA2 VTN GHSR EED CX3CR1 LTBP2 FSHB SEMA5B HNF4G SSTR5 CGB8 HTR3D HSPA1B PTX3 OSGIN1 PDCD1 CCL26 CMKLR1 MASP2 AMBN IL10RB TK2 PSMD5 AQP9 TFR2 SEMA4G TGFB1 IL23A GCGR VEGFB CKLF FGF21 NGF ACVR2B WFIKKN1 KLRC1 CLEC4M CD40LG ESR2 GDF2 IFNA7 GPI CTSE ANGPTL1 DEFB126 DES MUC5AC FCGR3A CD1A CRHR1 F2R CGB1 FIGNL2 RAF1 PROC UBR1 CRABP2 NR1D2 ITGAV GNRH2 GMFB AIMP1 FABP9 HLA-DRA BIRC5 DEFB129 BMP3 TINAGL1 PSMD4 HLA-E PTH1R ANGPT1 RAC2 ERAP1 VEGFD RLN3 CCK IFNA8 S100A8 IFNL2 PLXNC1 DEFB105B CCL21 SLIT2 SLPI ANGPTL3 AVPR1B AMELX LAT PMP2 SCT CRIPTO CMTM1 OPRM1 THPO CCN2 RETNLB CXCL5 NDP HGF CSH1 CCL8 NCR2 CHGA CCL19 RXRG HMOX1 NOD2 PGRMC2 ORM1 NFKBIA IL3 OGFR ADM THRA CCR1 CD4 MAPK8 SEMA6D CHP2 IL22RA1 IL12A CXCL13 COLEC12 CD244 CNTFR C3AR1 PLCG2 LALBA HSP90AA1 PIK3CB LYZ TGFBR3 MIF AR CCR5 OSTN DEFA6 MX2 ACKR3 SPAG11B AVP TRIM5 TMSB10 TEK PTGER2 CRABP1 PSMC6 GDNF CCL25 NR2F6 NFAT5 NPPC PSMC4 IL36G CCN3 FPR1 KIR3DL3 ACVR1B TOR2A RFX5 EBI3 PSMD11 PSMC5 KIR2DS5 TNFRSF18 LGR4 MTNR1A SEMA3D BMP1 ARTN AGTR2 MC4R SEMA4C CD40 NCOR2 ADIPOQ CYLD CGB7 MLN NPR3 PSMD14 PIK3R2 INHBA SEMA6C HTR3C GBP2 STC2 DEFB4B TNFSF8 CCL3L3 CHUK TACR1 PROCR TNFSF18 RARA DEFB112 UBXN1 TNFRSF8 IL17RC AGRP GDF15 ISG15 TNFSF13 CXCL6 KITLG PPARD CCR8 CMTM6 BMPR1B CELA1 CMTM5 MASP1 EDNRB IAPP UMODL1 UTS2 INS-IGF2 ICAM1 TNFSF14 DUOX1 R3HDML IKBKE KRAS PLAUR IL1RN PSMD6 BPIFB1 PTHLH PI15 HSP90AB1 HLA-G NENF CGB5 SDC4 HSPA2 LGMN IFNA21 NLRX1 IGF1 ROBO1 DEFB113 DEFB119 BDNF IL13RA2 PTPN6 CXCR3 IFNLR1 GPR17 TNFSF11 NCK2 TNFRSF13C EPGN CLEC11A PTH2 CHGB ELANE INHA NR4A2 EDN1 PGLYRP1 PPBP GLP2R LYN NDRG1 STAB2 BPIFA3 LCN15 CCL24 DEFB131B BPIFA1 FGF8 PPP3CB REG3G ZYX CAT BMP5 IL7R MANF BPIFB6 IL15 HLA-DRB1 GSK3B DEFB130B PLAAT4 CYSLTR1 IL1R1 STING1 TNFSF13B TANK PTAFR NR6A1 GMFG BMP6 IL33R PDGFD IFNA4 ESM1 IRF3 LCN6 PLXNB1 STAT1 CALCA CSK PSMD1 OPRL1 DEFB108B ZC3HAV1L PPARA IL1R2 MALT1 NRG3 REG1A SH2D1B IL20RA S100A7 PTH2R IL1RAP EDNRA IL3RA TYMP DEFB134 HSPA1A TGFA NR5A2 PPIA VGF CCL28 DMBT1 OSMR CCL16 HLA-F IL2RA TNFRSF6B C5 SKIC2 CD79A FABP12 GPR32 NPPA CHP1 PRL ADAR INSL5 HLA-DPA1 RELB IKBKB LCN9 GALR3 OXTR STAT3 ITGAL FGF10 TG IL17RB CD79B NRAS CXCL1 HRAS MPL AGTR1 CD19 NUDT6 CXCL11 PSMC1 ALB SOCS3 ACO1 LMBR1L CCR7 CASP3 MAP2K2 IL19 EPPIN LTF LRP1 DEFB114 HAMP KIR2DS1 ABCC4 MMP9 CCR3 GDF3 TRAF3 PLXND1 SEMA3E CSF3 ANGPTL4 NFYB KIR3DL2 NCR3 MC2R ARG2 JAK1 RBP1 TAFA3 NTF4 FSHR KIR2DS4 SEMG1 OGN CXCR6 RAET1E IL13 FGA BLNK MX1 ESRRG CCL23 PAEP RAET1G TNFRSF10C GPHB5 SFTPD LTBP4 CD81 GDF6 SEMA3G INHBC DEFB118 CGB3 UCN2 IL33 ROBO3 LTB SEMA4D ACVR2A IL22 UCN3 SLC11A1 HLA-DRB3 CDH1 CXCL10 HLA-DRB5 GIPR CRLF2 GNLY INS LBP PLA2G2A MSR1 BPIFA2 SPAG11A TMSB15A CXCL16 IRF7 TMSB15B CYBB INPP5D ANGPT4 PSME3 IL17A FABP2 CMTM8 EREG APOBEC3A BMP15 RLN2 SEPTIN7 C8G DEFB105A SP1 ROBO2 RBP2 HNF4A TNFRSF13B PIK3R1 ADRM1 FGF23 DEFB106A SLC40A1 TMPRSS6 CER1 DCD CXCR2 CD3G LANCL1 TNFRSF11A CD48 RIGI PLXNA1 IL36B TLR4 TSLP NFATC4 AGT

Column: 40246_2024_647_MOESM1_ESM.xlsx-Table_S5-Table_S5_Sequences_of_primers_used_in_the_present_study
Genes (9): LIF RBP5 PTGFR APOE COMP CXCL3 POSTN ASPN CCL19

Column: 40246_2024_647_MOESM1_ESM.xlsx-Table_S6-Table_S6_836_differentially_expressed_genes
Genes (836): ATL3 CABLES1 EPHX2 CPNE8 EFNB2 SLCO3A1 HSD17B3 NINJ2 RAB3B KCTD7 GAS2L3 SRP54 BNIP1 HS6ST1 PTPRD ETAA1 ARID5B COL1A2 TRABD2A SGCB TPP1 LAG3 LDHD RAB27B RARB SLC1A1 KYNU WDFY1 NPFFR1 ADGRA2 NFIX TGDS PAPSS2 CABP2 ZNF566 PRIM2 WLS CEBPE RAB21 MICU3 TSPYL2 SLF1 SLC25A16 ELOA FKBP1B RRP15 DAGLB ARHGAP33 NETO1 WDR62 CRIPT PAWR F2RL3 MKI67 EIF4EBP1 SLC33A2 DNAJA1 MRPL34 STMN2 EPHA4 HOXA11 NPR1 CCNK WFIKKN2 YARS1 DNAH14 GNPNAT1 HOXA7 EIF2AK1 UGDH SOX7 TPST1 ARFGAP3 FKBP4 CLN6 P4HA3 ITGA4 PRELID2 IQSEC3 TRAPPC6B IFT20 ZBTB3 DOK5 ID2 GALNT18 GPR39 ZKSCAN2 ABHD5 NCAM1 KIF18A ADAMTSL4 CHPT1 ETFBKMT FBLN2 GREM1 ZC2HC1A PTPN22 PGM1 EXOSC8 RAB8B RIPOR2 TMEM263 CYRIB TIPARP C11orf16 FCSK ADGRE5 MGAT2 HOXC10 SMURF2 ADO WARS1 CD81 ZNF585B ABI3 TBL2 LRRFIP2 BCAT1 NAGLU ZNF622 SFRP5 IPPK UGCG RASAL2 PYCARD AKT3 PPP1R35 PIK3R1 IGFBP1 H6PD ZNF85 SPTY2D1 RUNX2 SLC30A4 OSBPL11 ITM2C CNR1 CMAS FADS3 CLDND1 BLOC1S3 SGO2 COX10 ANXA4 POLR3D NDP ATRAID MED27 GORAB ZNF717 NEURL4 FLNC RGS5 DRP2 CCDC80 PARP16 DDO ZFP37 SLC48A1 RENBP RASSF7 ZNF814 BDNF CCNE1 AIRE NPDC1 ARHGAP23 CDK15 SLC4A8 CTCFL CBX1 NEU2 ABCD1 APOD CACFD1 CD248 JMJD6 TFF2 TMEM204 GPR65 DUSP1 TNFRSF19 GALR3 CILK1 IGF2BP1 FMO4 SNRPB2 RPL7L1 RACGAP1 XKRX NSL1 LEFTY2 RGS20 DIXDC1 CXCL2 NACC2 LOXL1 SLC39A7 TSPAN7 RNF180 FICD PLPP1 CPD MRPS21 AK5 ESM1 MME MBTPS2 SYT14 S100A6 FARP1 SRPX INHBA HMG20B LIF KRTCAP3 STX18 CIMIP2A S100A13 KLF17 MXRA8 ZNF639 MAOA C1GALT1 NOTCH3 CRHR2 CD34 DPP4 PRICKLE1 TAF11 DLX1 CLMB TFB2M COMMD9 PRKG1 TXNDC9 DPM3 BTG1 NDUFAF6 FKBP14 NT5DC2 SELENBP1 MAP3K5 SLFN11 GARS1 RIPK2 TMEM39A CHST11 RHBDF2 KLF11 FCRLB LY6E ABLIM3 C5 MTHFD2 HMGB3 ZNF90 ZCCHC4 GALNT6 DISP1 MLH3 RSPO4 MYBPH CYBA CINP DBI GPR68 SRPK3 SEMA3A BATF3 JPH2 WNT9B RAPGEF1 PSRC1 RASL12 HOXC8 GYPE H2AJ ARHGEF6 MRPL33 EIF2S2 AKAP12 RASGRF2 LDOC1 DLC1 FNIP2 SDC3 KANK1 ZNF605 RGS4 KDELR3 SIRPA PPM1K ANO3 MAGED1 DNAJC12 ZHX2 GLUL HECTD2 CRYBB3 ELL2 CPEB4 LIFR MGST3 SLC12A3 GOPC DNAH17 HCST HECW1 BMF SGF29 ZFHX4 ZFP69B ANAPC10 CBLB HOXB6 KCNIP3 GRAMD1C RASSF1 INPP5E GABRD TRNP1 RHBDD3 SEMA4G NAF1 GNG11 SIPA1L2 H2AZ2 CCDC117 RASGRP2 SIX1 NDUFB6 C2CD4A TBC1D26 TNS3 ANPEP CHST7 ARVCF CCDC14 GTPBP8 APOA1 SOHLH1 DSCC1 DTWD2 SLC44A1 DCUN1D3 OSR1 FTL SIVA1 ESPN RHBDL1 SOD2 AP1S2 HSPA1L ARSL PTPRS NNT LRTM2 HPCAL1 RCN3 LRRC75A SLC6A17 MOSPD1 SPOPL ZNF556 TMEM230 NMT2 ZNF614 HMGA2 KCNJ11 RPTOR TUBA4A CDCA3 AXIN2 TRAF3 GLRX ARHGAP1 SLC12A9 IFTAP TMCC2 MRPL46 GPRIN1 CDK7 THEM4 IL17RE CACNA1C TRIM35 CCND2 MSX2 TCTN2 MT4 TBC1D22B MIMS1 ANKDD1A ZACN GSTK1 GDAP1 GNE NKX6-3 CCNP ZFP62 TRIP4 CTSS GPN1 CNIH3 CDH15 FAM107A SLC4A7 C1QTNF1 GALNT14 PDSS2 TBX15 CGAS MAT2A BNIP3L EXOC6 ZNF440 DIRAS3 NOCT PPP2R2B METTL16 CDKN2D FGD5 TLX1 TTI2 ICA1L CDSN ARG2 GAST ADAMTS4 ZNF766 GGA3 ISYNA1 CLDN7 RBP5 SLC35F2 KCTD10 KIAA1217 CSGALNACT2 ACTL7B TSSC4 LRRC75B BTBD8 DCLK2 KCNK1 SSB CKAP2 NT5C3A ZHX3 ZNF780B SLC49A3 PRM3 NCDN AVL9 KAZN ZNF287 REX1BD HOXC5 CFAP184 TRO PSMD11 ZNF488 KPNA5 PDK3 CRYAB ANKRD33B ARHGDIG SH3BGRL2 PEX2 FAM171A1 CORO6 TLE1 ALDH18A1 UFSP2 OPRD1 GFOD1 NCF4 CSNK1G1 COL1A1 RAB38 NPTX2 PAFAH1B3 HOXC9 CSPP1 MAK16 JRKL TFPI2 DPH6 CHIC2 DNAJA4 ADGRL4 LRP4 FSCN2 PXDN PYGO1 LIX1L MXD3 TMEM45A KRT33B RADX ZNF14 LPAR4 LAMA1 EMILIN2 RCAN3 CST3 NENF CCDC34 PSPC1 IPO4 ZNF347 NPBWR2 BMPER ASPNAT BNC2 SEC24A PODXL NREP AIM2 STC2 UBTD1 ASNS ZNF675 TNC IRX2 NID1 FAM91A1 MT1M NEO1 KIF20B GOLGA3 CEMIP EGFL7 ABCA8 HYLS1 C1GALT1C1L TBPL1 APCDD1 TPCN2 P4HA2 DUSP19 CCL20 HMGN4 TIGD5 EYA4 MAP9 PTPRU CLIC6 GRIPAP1 NSUN4 C1D ASPM PTN HDAC9 SSPN BCL6 PIGV LHB MRGPRF RNF25 CEP135 NRCAM DPYD EREG ZBTB14 GOSR1 PTGFR SLIT2 USP37 METTL27 DGKI SHH DNAI2 PTGER2 EGR1 RHBG RGS8 ABCC9 THNSL1 TBX3 MAP2 SCD5 ELP6 MAPK15 NXNL2 NVL HOXA5 TOX FGF2 ARNT2 TLX2 NDRG2 GALNT5 EPHB6 PLEKHM3 CATSPERT ZNF449 FRRS1 PTGIR LIN7A RHO PSMB10 TLN2 ULBP1 GMPPA MFAP1 ACSS3 TIMP2 AMZ1 USP12 IHO1 DERL1 TXNDC11 PXYLP1 SHISA6 OLFM1 FCHSD2 ACVRL1 PRSS23 PFDN4 PAQR5 CYB561 SCN8A NOTUM TPSD1 KDM5B STRBP RBM48 ARL6IP1 GTF2E2 ZNF628 C9orf85 PDE5A MAP7D3 CKS1B LRRC8E CCDC149 ZNF415 TRPV4 MAD2L2 PTK2B TMEM35A TCF4 CCDC59 TET2 SH3GLB1 CCDC85C F2RL2 TIAM2 LPIN3 ZNF417 PLOD1 TRPV2 FBXL7 ZNF92 TDG FGD4 APH1B FLRT1 ZNF608 HES1 STK17B MPHOSPH10 ZNF536 EAF2 PRPSAP2 HIPK2 F10 TBX5 SLC7A2 TMC7 APBA2 MTBP C6orf120 POSTN SLC6A19 PXDC1 VCL SLC5A3 HIRIP3 TTLL4 RHOC ZNF711 FAM20C NAA15 HIF3A CD99 C19orf12 IL1R1 PIGL GUCY1A1 GABBR2 ANAPC1 CRYBB1 TXNL4B PRR16 CKAP2L PLEKHA2 SEC22A ANO6 PDGFB FUT5 RNASEL ALDH1L2 CMTM8 NPR2 ECH1 HSPA2 CXCL1 PFN2 SMIM5 GAL CLEC11A SPNS3 TNFRSF1B S1PR1 NMNAT1 PISD FBXO43 GGT6 TTC27 MAFF ITPRIPL2 ZDBF2 CENPF PRKD1 PUS10 SLC6A18 HTR1B CTSH MASP1 METTL1 RBMS3 TNFRSF9 UTP14A TOP2A ISCA2 DEGS2 METTL6 SLC45A4 TRUB1 BEX1 MAN2B2 ENTPD7 LCORL LBR MYADM DHDDS HOXC11 OSBPL2 FOXD1 LURAP1L TMEM47 LOXL4 EVA1B MX1 N4BP3 DST LYSMD3 MSRB1 GIPC2 FOS NCAPG2 ADAMTS6 CDCA7 GALNS NTSR1 SEC24D TENM4 RGCC CCDC66 HTATSF1 VNN1 KIAA0513 H1-7 RBPMS ENAH RNF121 MAP3K2 PRRX1 FAM3C CDK6 FOSB IFITM2 KLHL5 CASP1 FKBP11 TERF1 FNDC3B SPRY4 ARPC1B COL5A2 DECR1 ZNF81 MAGEH1 KRT38 HOXA6 RNF170 ALPG MTARC1 RPGR GOLM1 RINT1 OXER1 NBR1 TBX18 CXCL12 NAP1L3 ZNF835 ZNF316 EBF2 MED31 TCAIM LATS2 ZBTB25 OXT PUS3 SLC27A3 PVRIG PBX4 ZNF615 VIPAS39 DNALI1 WDR81 ABHD10 BIRC3 UFSP1 SKAP2 DOK4 BBS5 MCTS1 VEPH1 NUP160 SOX3 DNA2 TMF1

Column: 40246_2024_647_MOESM1_ESM.xlsx-Table_S7-Table_S7_WGCNA_Module_genes
Genes (497): NFIX GNG11 ARFGAP3 FOSB CCND2 TLX1 S100A6 DPH6 TLN2 TCF4 MOSPD1 CCDC34 ZNF717 ZC2HC1A EPHB6 SLC4A8 ZNF639 NSUN4 MT1M ZNF287 SPTY2D1 STC2 TBC1D26 KYNU FCSK TLX2 ULBP1 MAT2A TBC1D22B SHH SEMA3A RCAN3 HIRIP3 WDR62 CDKN2D ZFHX4 LOXL4 BNC2 PAQR5 USP12 GPR68 PFN2 H6PD SLC45A4 MBTPS2 ZFP69B ZNF316 ALPG PDK3 RHBG LIFR EYA4 CMAS HDAC9 SPOPL RHBDD3 TMEM230 HS6ST1 SLCO3A1 MT4 COMMD9 KCNIP3 SFRP5 CCDC59 ENAH ABI3 LIN7A ELP6 PLOD1 RHBDL1 NDUFB6 LYSMD3 ASNS KAZN JPH2 DNAH17 WFIKKN2 NPTX2 MRPL33 ARID5B HECW1 C1GALT1 SLC7A2 LHB NDUFAF6 AVL9 NPR1 PEX2 CXCL2 NID1 JRKL FLNC FKBP14 AKT3 TMEM35A LIX1L RNASEL SPNS3 KDM5B CRYBB1 SOHLH1 VCL MAPK15 DUSP1 NEO1 GABRD GPRIN1 BEX1 SLC48A1 CYB561 RASL12 SSPN JMJD6 HMG20B SLC12A3 SEC24D C2CD4A ZNF605 CACFD1 TMCC2 TERF1 ANKDD1A MAP9 SYT14 TGDS CSNK1G1 ZNF440 RSPO4 GABBR2 LOXL1 ZNF608 PXDN CBLB RASSF1 ALDH1L2 LRRC75B SLC5A3 PRIM2 SH3BGRL2 TPSD1 RPGR METTL27 CD248 RASSF7 PTPRS DNAJA1 PFDN4 FNIP2 ZNF92 ZNF675 PVRIG SOX7 HOXA11 DNAJA4 RAB38 METTL6 ZNF814 MED27 TBX5 DCUN1D3 ELL2 SCN8A RASGRF2 INPP5E NRCAM CTCFL HOXA6 TFF2 KDELR3 KIAA0513 THNSL1 ANAPC10 GREM1 CILK1 FSCN2 PTGFR CLDN7 RCN3 CD34 P4HA3 PARP16 CXCL12 WNT9B CORO6 ZNF780B EIF4EBP1 PRKG1 CRYBB3 PRM3 OLFM1 KCTD7 NXNL2 MXD3 NOTCH3 FLRT1 GDAP1 NETO1 IFT20 H1-7 PIGL FNDC3B IGFBP1 RBP5 ABCC9 MRGPRF OXER1 CSGALNACT2 CACNA1C TBPL1 TNS3 GOSR1 ARHGAP23 ESPN CIMIP2A ANPEP BLOC1S3 RGS5 AIM2 FRRS1 VNN1 RARB DSCC1 ASPNAT ZNF14 XKRX OSBPL11 ETFBKMT SLC27A3 AIRE ENTPD7 KRT38 METTL16 DECR1 PRR16 MTBP TMC7 BCAT1 CABP2 ADGRA2 GIPC2 PTPN22 FUT5 ZNF711 RUNX2 PXYLP1 FADS3 HECTD2 APOA1 CCDC149 LPAR4 FCHSD2 IL17RE RAB27B LRRC75A TIMP2 ZHX3 C5 LAMA1 REX1BD ARHGEF6 DRP2 PRKD1 TRIP4 UFSP2 RHOC SLC39A7 KRT33B RGS20 OPRD1 NCAM1 PDSS2 NAP1L3 PTPRD ADAMTSL4 DNALI1 SOX3 TOX NTSR1 SEMA4G LAG3 C9orf85 CFAP184 EMILIN2 APH1B TBX18 PBX4 MCTS1 RBMS3 FAM20C GOLM1 HIF3A CTSS TRABD2A NDP TMEM263 AKAP12 ZNF536 EVA1B ARSL SLC6A17 CGAS MX1 GUCY1A1 RGS4 TIGD5 KCNK1 PUS10 TMEM47 HOXA7 TSPAN7 ARHGAP33 TFB2M BIRC3 GGA3 SNRPB2 LATS2 SLC6A18 MYBPH ARG2 ADGRE5 RBPMS SGF29 DLX1 TET2 AXIN2 DDO TIPARP BATF3 DERL1 FOS SLC6A19 EAF2 C1D POLR3D C11orf16 CCNE1 ZNF81 EPHA4 TNC GYPE IFITM2 GALR3 CDH15 ABCD1 IPPK ZNF488 TXNDC11 FKBP4 CYRIB FICD TNFRSF9 DEGS2 PTN POSTN GLRX SLC49A3 WARS1 RAPGEF1 DPP4 ACTL7B PRSS23 ZACN GALNT14 TCAIM KLHL5 PAPSS2 SMIM5 ANO3 LEFTY2 CDK15 NOTUM ITPRIPL2 NPR2 IFTAP LDOC1 F2RL3 TRPV4 APOD STRBP COL5A2 CCNK GALNT5 SIX1 KLF11 RHO RENBP PTGIR DOK5 CMTM8 GFOD1 PRICKLE1 FGD5 CCNP SRPK3 LDHD RASGRP2 NEURL4 SLC25A16 N4BP3 UFSP1 GARS1 TXNL4B LIF CHST11 CNR1 ZBTB25 OXT P4HA2 GAL ARHGDIG TBL2 VEPH1 DPYD DGKI HES1 DNAH14 PPP2R2B RIPK2 KRTCAP3 GGT6 LPIN3 GOPC SDC3 TSPYL2 C19orf12 FGF2 ZNF835 NPFFR1 ID2 F2RL2 STX18 HIPK2 KCNJ11 SLC30A4 ZNF614 GNE GOLGA3 LCORL MXRA8 MED31 AMZ1 PYGO1 DAGLB SLC1A1 TIAM2 MAGEH1 CCDC85C FBXO43 NEU2 ACVRL1 SLC33A2 EBF2 GPR39 ABHD10 NOCT MPHOSPH10 ZFP62 CSPP1 MSX2 HCST HSPA1L KIAA1217 MAP3K2 YARS1 CEBPE MASP1 FTL MTHFD2 NPBWR2 ZNF622 ZNF566 ZHX2 ABLIM3 RADX ABCA8 TAF11 CCL20 MGAT2 ARVCF SIPA1L2 MAD2L2 BTG1 FAM107A CABLES1 METTL1 DIXDC1 CHST7 CLIC6 RAB8B NKX6-3 CHPT1 COX10 ADGRL4 GAST BBS5 ATL3 EREG

Column: 40246_2024_647_MOESM1_ESM.xlsx-Table_S7-Unnamed_1
Genes (338): ADO ZNF766 RAB21 DHDDS FKBP11 MGST3 S100A13 SLF1 CCDC14 CD81 CRHR2 MKI67 NBR1 MAP2 FAM3C RNF170 ETAA1 GRAMD1C HMGB3 MFAP1 LY6E LRP4 HOXA5 TUBA4A SLC12A9 SH3GLB1 NINJ2 ZDBF2 PIGV C6orf120 CKS1B PLPP1 ASPM SGO2 SLFN11 TBX15 NMNAT1 NSL1 TRPV2 MAGED1 TPP1 APBA2 TOP2A ALDH18A1 SGCB GRIPAP1 GTF2E2 MRPL46 NDRG2 TMEM39A PPP1R35 DST UTP14A LBR PTPRU PSRC1 CDCA7 SIRPA PSMB10 ADAMTS6 APCDD1 NNT SPRY4 F10 C1GALT1C1L SEC22A PODXL EXOSC8 MAK16 SLC44A1 WLS DPM3 H2AZ2 SKAP2 ZCCHC4 ZNF449 SOD2 TMEM45A RNF121 NUP160 LRRFIP2 TFPI2 PIK3R1 RINT1 NREP TRUB1 SLC35F2 NVL CCDC80 MAN2B2 ZNF415 CCDC66 SRP54 TCTN2 NT5DC2 ZNF585B STMN2 TENM4 LURAP1L PAFAH1B3 TDG INHBA FMO4 CPEB4 MLH3 AK5 PUS3 MAFF CD99 DUSP19 ECH1 IRX2 TNFRSF19 BCL6 DLC1 CHIC2 EIF2S2 MAOA GTPBP8 ARPC1B HOXC5 RIPOR2 ANKRD33B CCDC117 HOXC9 GPR65 MICU3 KCTD10 HPCAL1 CRYAB TPCN2 ABHD5 GALNT18 SLC4A7 PGM1 FAM171A1 IGF2BP1 SSB PSPC1 ITM2C RPL7L1 USP37 TBX3 NAF1 KPNA5 HOXC8 BMPER IHO1 CDK7 SELENBP1 ANXA4 CPNE8 GSTK1 CBX1 RAB3B HOXC10 CRIPT GMPPA GPN1 UBTD1 VIPAS39 CKAP2 KLF17 UGDH NCDN GLUL HMGN4 PTGER2 WDFY1 CLN6 CLDND1 IQSEC3 KIF18A TRO HOXB6 KANK1 NCF4 HMGA2 EPHX2 CPD RACGAP1 ADAMTS4 THEM4 BNIP1 TTLL4 EGFL7 ZNF556 RGS8 LRTM2 EIF2AK1 DNAJC12 TPST1 HYLS1 ZNF628 CLMB TMF1 HSD17B3 CDCA3 RHBDF2 MRPL34 TRAF3 GALNS FGD4 ISYNA1 PRPSAP2 GORAB CKAP2L CXCL1 FCRLB ISCA2 TLE1 TRNP1 CNIH3 RRP15 RBM48 NACC2 S1PR1 MSRB1 TRIM35 TXNDC9 ITGA4 PLEKHM3 CEMIP CLEC11A NMT2 FOXD1 CTSH ESM1 SEC24A EFNB2 CST3 SRPX ZNF85 CINP BNIP3L AP1S2 UGCG DTWD2 CYBA TMEM204 GNPNAT1 GAS2L3 COL1A2 WDR81 EXOC6 PRELID2 ARHGAP1 NPDC1 CENPF EGR1 ARNT2 C1QTNF1 ZKSCAN2 SCD5 ACSS3 MTARC1 SMURF2 TTC27 RASAL2 DNA2 BMF NAGLU MYADM ANAPC1 ZNF417 PDE5A PXDC1 COL1A1 CASP1 FARP1 TNFRSF1B RNF25 TSSC4 HTATSF1 LRRC8E NENF MME TTI2 ZBTB14 CDK6 FBXL7 DBI PTK2B NAA15 SHISA6 CEP135 FBLN2 H2AJ ZBTB3 RNF180 OSBPL2 PLEKHA2 ZNF615 NCAPG2 SIVA1 MAP3K5 IPO4 BTBD8 PSMD11 ANO6 BDNF FAM91A1 MIMS1 HSPA2 PPM1K ARL6IP1 RGCC ELOA NT5C3A HOXC11 IL1R1 KIF20B FKBP1B DNAI2 PISD ZNF347 ZNF90 SLIT2 HTR1B ATRAID PDGFB GALNT6 OSR1 DCLK2 PYCARD MRPS21 PRRX1 DISP1 DOK4 DIRAS3 STK17B MAP7D3 RPTOR CATSPERT TRAPPC6B ZFP37 PAWR CDSN

Column: 40246_2024_647_MOESM1_ESM.xlsx-Table_S9-Table_S9_Machine_learning_candidate_genes
Genes (8): GREM1 LEFTY2 LIF STC2 RBP5 ARG2 C5 PTGFR

Column: 40246_2024_647_MOESM1_ESM.xlsx-Table_S9-Unnamed_3
Genes (8): SEMA4G PTGFR RBP5 LIFR SEMA3A FGF2 LIF CCL20

Column: 40246_2024_647_MOESM1_ESM.xlsx-Table_S9-Unnamed_6
Genes (15): PTGFR HSPA1L SEMA4G LIF ULBP1 RBP5 TNC ARG2 GAST NEO1 OPRD1 C5 LEFTY2 GALR3 GREM1
